Gene lists read by software from the paper's tables and supplementary files (Rummagene). Names were converted to human gene symbols, whatever the organism studied; row order is not kept.

Genes (6): FABP3, FABP4, FABP5, LPL, TBP, UCP1
Column: pone.0090825.s001.docx-0-Primer
Caption: the lower supply of energy substrates to these tissues (refer to Figure S1 in **file S1**)  Figure S1, Working model of rapid hypothermia of DKO mice under a cold environment in the fasted state. In the fed state, the energy storage, such as TGs in BAT and glycogen in SkM, is adequate against acute exposure to a cold environment in both WT and DKO mice, although the serum glucose is slightly decreased shortly after cold exposure and the NEFA uptake by BAT is inefficient in DKO mice. The expression levels of thermoregulatory genes are almost comparable between these mice. In the fasted state, TG storage in BAT and glycogen storage in SkM are markedly reduced. In WT mice, however, there are higher levels of remaining TGs and glycogen compared with those found in DKO mice. In addition, the serum level of glucose is maintained by gluconeogenesis and a lower consumption by peripheral tissues (a shift in fuel use to lipid dominance). Circulating NEFAs can be taken up by BAT. The glucose uptake by BAT is also enhanced by cold exposure. These forms of energy storage and supply in BAT and SkM are adequate for thermogenesis during short durations of cold exposure. In DKO mice, however, the storage of both TGs in BAT and glycogen in SkM are nearly depleted after a 20-h fast. The serum level of glucose is markedly reduced by accelerated consumption of glucose in the heart and red skeletal muscle as well as by blunted gluconeogenesis after a fast [9], [10]. Although the serum levels of NEFAs are markedly increased, NEFA is not efficiently taken up by BAT. A lower uptake of glucose and NEFA by BAT appears to accelerate the rapid disappearance of TGs. The amount of glucose taken up by SkM is lower, as estimated by the serum glucose level and 18F-FDG uptake, which may facilitate the disappearance of glycogen. The expression level of thermoregulatory genes is low in the fasted state in both WT and DKO mice, and their induction by cold exposure is limited in both. The lower mRNA expression levels of LPL and CD36 after cold exposure may cause a diminished uptake of TRLs by BAT in DKO mice. Thus, most energy substrates for thermogenesis, such as TG in BAT, glycogen in SkM, and circulating glucose, become unavailable because they are rapidly depleted in DKO mice in the fasted state during cold exposure, resulting in the rapid occurrence of fatal hypothermia. The sizes of the circles, arrows, and words indicate the relative amounts of energy storage, influx, and gene expression, respectively. TRL; TG-rich lipoprotein. Table S1, Primers for Real-Time PCR. (DOCX)  Click here for additional data file

Paper: PMC3946242
